Paper: PMC5078092
Source: Rummagene, which extracts columns of genes from supplementary tables. Genes are given as human symbols even where the study used another organism, and not in the table's order.

Column: oncotarget-07-33257.nxml--OMO-DOWN
Caption: To assess the hypoxia-dependent regulation of HIF**1**  Omo-down and Omo-up genes listNumber of genes: 25ANKRD37ATP6V0E1C15orf39CIB2DHRS13DHX58DYNLL1EFEMP2FAM131CFLOT2GPRC5AGSG1MAP1SMIR155HGNUDCD1P4HTMPDZD7PPM1JPRICKLE3RNASE4SERTAD1SH3BGRL3SHISA4SURF4UBC
Genes (41): ADAT2 ADCY8 ADD3 ALDH1A3 ARID2 ARL6 ASPH ATXN1 BNIP3 BRCA2 C1QL1 C8orf58 CA9 CBX5 CCDC107 CHD1 CRYBG3 CSTB CTDSP1 CUL4A DARS1 DDIT4 DDX18 DDX50 DEPP1 DHX15 E2F8 ERO1A EXOC5 FAM117B FAM13A FAM162A GBE1 GLRX GTF2E1 HMOX1 HSP90B1 IGFBP1 IMMP2L JUN KDM3A

Column: oncotarget-07-33257.nxml--Unnamed_1
Genes (44): KIF11 KNTC1 KPTN LTBP4 LY6K MME MT1X MT2A NAMPT NDRG1 NEDD4L NGLY1 NR2F1 NR2F2 NTSR1 PDK1 PFKFB4 PGK1 PLOD2 POLR2H POU2F1 PUS7L RARA RELL2 RLF RPS12 RPS13 SAP30 SGO2 SIGMAR1 SMARCAD1 SMC2 SMS SNTB1 SRD5A3 TET2 TIA1 TMEM158 TRIM9 TRMT61A UCN2 YTHDF2 ZNF292 ZNF789

Column: oncotarget-07-33257.nxml--OMO-UP
Genes (24): ANKRD37 ATP6V0E1 CIB2 DHRS13 DHX58 DYNLL1 EFEMP2 FAM131C FLOT2 GPRC5A GSG1 MAP1S NUDCD1 P4HTM PDZD7 PPM1J PRICKLE3 PRMT2IP RNASE4 SERTAD1 SH3BGRL3 SHISA4 SURF4 UBC
